Paper: PMC9910798 (part 2 of 2)
Source: Rummagene, which extracts columns of genes from supplementary tables. Genes are given as human symbols even where the study used another organism, and not in the table's order.

Column: pcbi.1010847.s002.xlsx-TableG_functional_groups-autophagy
Genes (42): AKT1 ATP2A2 BAG3 CDC37 CDK5 CLTC DAPK1 DNM1L EEF1A1 EEF1A2 GOLGA2 GSK3B HDAC6 HIF1A HSP90AA1 HSPA8 HSPB1 LAMP2 LGALS8 LRRK2 MAPT MFN2 PRKACA PRKN RAB1A RAB1B RAB5A RAB7A RAB8A RIPK2 SCFD1 SEC16A SLC25A4 SLC25A5 SNAPIN SNCA SPTLC1 SQSTM1 STUB1 TP53 VDAC1 VPS4A

Column: pcbi.1010847.s002.xlsx-TableG_functional_groups-development
Genes (147): ABCE1 ACTA2 ACTB ACTBL2 ACTG1 ACTR2 ACTR3 AFG3L2 AGO1 AGO2 AIFM1 AKT1 AP2M1 AP3B1 ARHGEF7 ARPC1B ARPC2 ARPC4 ARPC5 ATP2A2 AURKB BAG2 BAG5 BAX CALM1 CAMK1D CAPZA1 CAPZA2 CAPZB CBLB CDC42 CDC42EP3 CDK2 CDK5 CDKL3 CKAP5 CNP CSNK1D CYFIP1 DBN1 DDIT4 DFFA DNAJA1 DNAJB6 DNAJB8 DNM1L DVL1 DVL2 DVL3 DYNC1H1 E2F4 FCHSD1 GAK GNA12 GNA13 GNAI2 GOLGA2 GSK3B GTF2I HDAC6 HIF1A HSP90AA1 HSP90AB1 HSPA1A HSPA8 HSPB1 IQGAP1 ITCH JHY LAMP2 LARP4 LATS1 LIMA1 LRP6 LRRK2 MAP1B MAPT MBP MLLT3 MSN MYL12B MYL9 MYO1C NCLN NPM1 PAK6 PIK3R1 PKM PLEC PLK1 POU5F1 PPP1CA PPP1R12A PPP1R8 PRDX3 PRKACA PRKCZ PRKDC PRKN PSMC6 RAB10 RAB11A RAB1A RAB1B RAB29 RAB5A RAB7A RAB8A RAC1 RACK1 RGS2 RHOA RPL11 RPL23 RPL24 RPS15 RPS20 RPS3 RPS7 SCFD1 SFN SH3GL2 SH3GL3 SMTNL2 SNAPIN SNCA STK24 STK25 STUB1 TAOK3 TMOD3 TP53 TPM1 TPR TRAF2 TTLL1 TUBB2A TUBB3 TUBB4A VASH2 VIM VPS4A YWHAB YWHAE YWHAG YWHAH YWHAZ

Column: pcbi.1010847.s002.xlsx-TableG_functional_groups-protein_catabolism
Genes (111): ADRM1 AGO1 AGO2 AIFM1 AKT1 BAG1 BAG2 BAG3 BAG5 BAX CALM1 CASP8 CBLB CCT3 CCT5 CDC37 CDC42 CDK2 CDK5 CSNK1A1 CSNK1D DAPK1 DDB1 DDIT4 DIS3 DNAJA1 DNAJB6 DVL1 DVL3 EEF1A1 EEF1A2 EIF4EBP1 EPRS1 FADD FANCM GNA12 GNAI2 GSK3B HDAC6 HERC2 HSP90AA1 HSP90AB1 HSPA1A HSPA8 HSPB1 HSPD1 ITCH KDM4D LAMP2 LATS1 LRP6 LRRK1 LRRK2 MAPT MBP MSN MTA1 NCLN NEURL4 NPM1 NUCLEOLIN PHB1 PIK3R1 PLEC PLK1 PPP1R8 PPP2R1A PRDX3 PRKACA PRKCZ PRKDC PRKN PSMC6 PSMD11 PSMD2 PSMD6 RAB7A RACK1 RGS2 RHBDD1 RHOA RIPK1 RIPK2 RPAP3 RPL11 RPL23 RPS15 RPS2 RPS20 RPS3 RPS7 RUVBL2 SEC16A SF3B3 SFN SH3GL2 SNCA SQSTM1 STK3 STUB1 TP53 TPR TRAF2 UBXN10 UFD1 VGLL4 VPS4A WSB1 YWHAB YWHAE YWHAG

Column: pcbi.1010847.s002.xlsx-TableG_functional_groups-protein_localisation
Genes (77): ACTB AIFM1 AKT1 AP2M1 AP3B1 ATRX AURKB BAG3 BAX CALM1 CBLB CCT3 CCT5 CDK5 CLTC CSE1L CSNK1D DNAJA1 DNAJB6 DNM1L DVL1 DVL3 EMD GAK GOLGA2 GSK3B HDAC6 HIF1A HK1 HSP90AA1 HSP90AB1 HSPA4 HSPA8 HSPD1 KPNB1 LAMP2 LARP7 LATS1 LRRK2 MAPT MFN2 MPC2 MSH2 MSN MYO1C NPM1 NUP107 NUP133 PIK3R1 PLK1 PRKACA PRKCZ PRKN RAB10 RAB11A RAB11B RAB29 RAB7A RAB8A RACK1 RANBP2 RPL11 RPL23 RUVBL2 SCFD1 SEC16A SFN SLC25A22 SQSTM1 STAC STK3 TNPO1 TOR1AIP1 TP53 TPR VPS4A YWHAE

Column: pcbi.1010847.s002.xlsx-TableG_functional_groups-protein_modification
Genes (111): ACTB AKAP8 AKT1 ARHGEF7 ATP2A2 ATRX AURKB BAG2 BAG5 BAX CALM1 CAMK1D CBLB CDC37 CDC42 CDK2 CDK5 CFAP20 CSNK1A1 CSNK1D DBF4B DDB1 DDIT4 DNAJA1 DVL1 DVL2 DVL3 DYRK2 FANCM GNA12 GNAI2 GOLGA2 GSK3B HDAC6 HERC2 HIF1A HSP90AA1 HSP90AB1 HSPA1A HSPB1 IQGAP1 ITCH KDM4D LATS1 LRP6 LRRK1 LRRK2 MAP2K3 MAP2K4 MAP2K6 MAP2K7 MAPT MATK MLLT3 MRGBP MTA1 MYO1C NDUFAF7 NEK1 NEURL4 NPM1 PHB1 PHF20L1 PKM PLEC PLK1 PPP1CA PPP1R12A PPP1R8 PPP2R1A PRDX3 PRKACA PRKCZ PRKDC PRKN RAC1 RACK1 RANBP2 RGS2 RHOA RIF1 RIPK1 RIPK2 RPL11 RPL23 RPS15 RPS2 RPS20 RPS3 RPS6KB2 RPS7 RUVBL2 SENP3 SF3B1 SF3B3 SFN SH3GL2 SNAPIN SNCA SQSTM1 STK3 STUB1 TAOK3 TP53 TRAF2 TTLL1 WSB1 YWHAB YWHAE YWHAG ZAP70

Column: pcbi.1010847.s002.xlsx-TableG_functional_groups-regulation_of_enzyme_functions
Genes (94): ABCE1 ACTB ADRM1 AIFM1 AKT1 ARHGEF7 AURKB BAG2 BAG5 BAX CALM1 CASP8 CBLB CDC37 CDC42 CDK5 CSNK1D DAPK1 DBF4B DDIT4 DFFA DNAJA1 DNAJB6 DNM1L DVL1 DVL2 DVL3 EEF1A1 EEF1A2 FADD GNA12 GNA13 GNAI2 GSK3B HDAC6 HIF1A HSP90AA1 HSP90AB1 HSPA1A HSPB1 HSPD1 IQGAP1 KDM4D LATS1 LRP6 LRRK1 LRRK2 MAP2K3 MAP2K6 MAP2K7 MAPT MBP MSH2 NPM1 PCNA PHB1 PIK3R1 PLEC PLK1 PPP1R12A PPP1R8 PPP2R1A PRDX3 PRKCZ PRKDC PRKN RAB11FIP2 RAC1 RACK1 RANBP2 RAPGEF4 RGS2 RHOA RIPK1 RIPK2 RPL11 RPL23 RPS15 RPS2 RPS20 RPS3 RPS7 SFN SH3GL2 SNCA SQSTM1 STK3 STUB1 TAOK3 TBC1D22B TP53 TRAF2 YWHAB YWHAG

Column: pcbi.1010847.s002.xlsx-TableG_functional_groups-regulation_of_gene_expression
Genes (48): ACTA2 ACTG1 ACTG2 AGO2 AKT1 BAG2 CASP8 DDX5 EEF2 FADD GSK3B HIF1A HK1 HSP90AA1 HSPA1A HSPA8 HSPB1 HSPD1 LARP4 LRRK2 MBP MSH2 MSN NFATC2 NPM1 NUCLEOLIN PHB1 PIK3R1 PKM POLDIP3 POU5F1 PRKCZ PRKDC PRKN RAB1A RHBDD1 RHOA RIF1 RIPK1 RIPK2 RPL11 RPL23 RPS3 RPS6KB2 RPS7 TP53 TRAF2 VIM

Column: pcbi.1010847.s002.xlsx-TableG_functional_groups-response_to_stress
Genes (115): ACTA2 ACTB ACTG1 ACTR2 AHCYL1 AIFM1 AKAP8 AKT1 ANKS4B ARPC1B ATP2A2 ATP5F1A ATRX BAG5 BAX CALM1 CASP8 CDC37 CDK2 CDK5 CSNK1D CXCL11 CYFIP1 CYREN DAPK1 DDIT4 DDX5 DNAJA1 DNAJB6 EEF1A1 EPRS1 ESRRG FADD GNAI2 GSK3B HDAC6 HIF1A HSP90AA1 HSP90AB1 HSPA1A HSPA8 HSPB1 IQGAP1 ITCH KDM4D LATS1 LRP6 LRRK2 MAP1B MAP2K3 MAP2K6 MAP2K7 MAPT MBP MMS19 MPC2 MRGBP MSN MYO1C NPM1 NUCLEOLIN OPA1 PCNA PHB1 PIK3R1 PKM PLEC POU5F1 PPP2R2A PRDX3 PRKACA PRKCZ PRKDC PRKN PSMC6 RAB10 RAB11B RAB11FIP2 RAB8A RACK1 RAD51AP1 RBBP7 RHBDD1 RHOA RIF1 RIPK1 RIPK2 RPL23 RPLP0 RPS19 RPS3 RUVBL2 SAMHD1 SEC16A SF3B3 SH3GL2 SNCA STK24 STK25 STK3 STUB1 TAOK3 TP53 TPM1 TPR TRADD TRAF2 TRAP1 TXNDC12 UBXN10 UFD1 VDAC1 VIM YWHAG YWHAH

Column: pcbi.1010847.s002.xlsx-TableG_functional_groups-signalling
Genes (120): ACTA2 ACTB ACTG1 ACTR2 AHCYL1 AIFM1 AKT1 ATP2A2 ATP5F1A ATRX AURKB BAG5 BAX CALM1 CASP8 CBLB CDC42 CDK2 CDK5 CSNK1A1 CSNK1D CYFIP1 DDB1 DDIT4 DDX5 DNAJA1 DNM1L DVL1 DVL2 DVL3 DYRK2 EMD EPRS1 FADD GNAI2 GSK3B HDAC6 HELLS HIF1A HSP90AA1 HSP90AB1 HSPA1A HSPB1 IQGAP1 ITCH LATS1 LRP6 LRRK1 LRRK2 MAP1B MAP2K3 MAP2K6 MAP2K7 MAPT MBP MFN2 MLLT3 MYO1C NPM1 OPA1 PCNA PHB1 PIK3R1 PKM PLEC POU5F1 PPP1CA PPP2R1A PPP2R2A PRDX3 PRKACA PRKCZ PRKDC PRKN PSMC6 RAB10 RAB5A RAB7A RAB8A RAC1 RACK1 RBBP7 RGS2 RHBDD1 RHOA RIPK1 RIPK2 RPL11 RPL23 RPLP0 RPS15 RPS20 RPS3 RPS7 RUVBL2 SAMHD1 SCEL SLC25A4 SLC25A5 SLC25A6 SNAPIN SNCA STK24 STK25 STK3 STUB1 TAOK3 TP53 TPR TRADD TRAF2 TRAP1 TXNDC12 UBXN10 UFD1 VGLL4 VIM YWHAB YWHAG ZAP70

Column: pcbi.1010847.s002.xlsx-TableI_DEA_ranks-genes; pcbi.1010847.s002.xlsx-TableJ_DEA_clusters-genes; pcbi.1010847.s002.xlsx-TableL_Tissue_specific_ints-interactor
Genes (378): ABCE1 ABLIM1 ACIN1 ACLY ACTA2 ACTB ACTG1 ACTG2 ACTR2 ACTR3 ADRM1 AFF4 AFG3L2 AGO1 AGO2 AHCYL1 AHDC1 AIFM1 AKAP8 AKT1 AP2M1 AP3B1 APEX2 ARFGAP1 ARHGEF7 ARK2N ARPC1B ARPC2 ARPC4 ARPC5 ATP2A2 ATP5F1A ATP5MG ATP5PO ATRX BAG1 BAG2 BAG3 BAG5 BAX CALM1 CALM2 CALM3 CAMK1D CAPZA1 CAPZA2 CAPZB CASP8 CBLB CBX3 CCDC43 CCT3 CCT5 CDC37 CDC42 CDC42EP3 CDK2 CDK5 CETN3 CFAP20 CHD1L CKAP5 CLTC CMAS CNP COPG2 COQ8A CSE1L CSNK1A1 CSNK1D CUEDC1 CYFIP1 CYREN DAPK1 DBF4B DBN1 DDB1 DDIT4 DDX5 DFFA DHX16 DIDO1 DIS3 DNAJA1 DNAJB6 DNM1 DNM1L DVL1 DVL2 DVL3 DYNC1H1 DYRK2 E2F4 ECHS1 EEF1A1 EEF1A2 EEF1G EEF2 EFHD2 EIF4EBP1 EMD ENKUR EPRS1 FADD FAM184A FANCM FCHSD1 GAK GNA12 GNA13 GNAI2 GOLGA2 GSK3B GTF2I HACD3 HDAC6 HELLS HERC2 HIF1A HK1 HMMR HROB HSP90AA1 HSP90AB1 HSPA1A HSPA4 HSPA8 HSPA9 HSPB1 HSPD1 HSPH1 IQGAP1 ITCH ITGB3BP JHY KCTD18 KIF2A KLC2 KPNB1 LAMP2 LARP4 LARP7 LAS1L LATS1 LDHA LDHB LGALS8 LIMA1 LMNB1 LMNB2 LRP6 LRRC47 LRRK1 LRRK2 MAGED2 MAP1B MAP2K3 MAP2K4 MAP2K6 MAP2K7 MAPT MATK MBP MDN1 MFN2 MLLT3 MMS19 MOGS MPC2 MPRIP MRGBP MRPL19 MRPL28 MSH2 MSN MTA1 MTHFD2 MYL12B MYL6 MYL9 MYO1B MYO1C MYO1D MYO1F NCBP3 NCLN NDUFAF7 NEK1 NEURL4 NFATC2 NKRF NPM1 NSL1 NTPCR NUCLEOLIN NUP107 NUP133 NUP160 OPA1 PAK6 PCNA PDCL PFKP PHB1 PHF20L1 PIK3R1 PKM PLEC PLK1 POLD1 POLDIP3 POLE POU5F1 PPP1CA PPP1R12A PPP1R8 PPP2R1A PPP2R2A PRDX3 PRKACA PRKCZ PRKDC PRPF6 PSMC6 PSMD11 PSMD2 PSMD6 PSME3IP1 PTCD3 PYGB RAB10 RAB11A RAB11B RAB11FIP2 RAB1A RAB1B RAB29 RAB32 RAB5A RAB5B RAB7A RAB8A RAC1 RACK1 RAD51AP1 RAI14 RANBP1 RANBP2 RAPGEF4 RBBP7 RBIS RBM39 RGS2 RHBDD1 RHOA RIF1 RIPK1 RIPK2 RIT1 RO60 RPAP3 RPL10A RPL11 RPL12 RPL13 RPL14 RPL19 RPL21 RPL23 RPL23A RPL24 RPL3 RPL30 RPL34 RPL36A RPL9 RPLP0 RPS11 RPS13 RPS14 RPS15 RPS15A RPS16 RPS18 RPS19 RPS2 RPS20 RPS23 RPS27 RPS3 RPS3A RPS5 RPS6KB2 RPS7 RPS8 RPSA RUVBL2 SAMHD1 SCFD1 SEC16A SENP3 SF3B1 SF3B2 SF3B3 SFN SFXN1 SH3GL1 SLC25A1 SLC25A11 SLC25A22 SLC25A4 SLC25A5 SLC25A6 SNAPIN SNCA SPATS2 SPTLC1 SQSTM1 SRPK1 SSR4 STIP1 STK24 STK25 STK3 STK40 STN1 STUB1 SUPT4H1 TAOK3 TBC1D22B TCEA2 TCF25 TK1 TMOD3 TMPO TNPO1 TOR1AIP1 TP53 TPM1 TPM2 TPM3 TPR TRADD TRAF2 TRAP1 TTC27 TTLL1 TUBA1A TUBA1C TUBB TUBB2A TUBB3 TUBB4A TUBB4B TUBB6 TUBG1 TUFM TXNDC12 UBXN10 UFD1 UQCRB USP39 VDAC1 VGLL4 VIM VN1R1 VPS4A WSB1 YWHAB YWHAE YWHAG YWHAH YWHAQ YWHAZ ZAP70 ZFAND5 ZMYM5 ZRANB2

Column: pcbi.1010847.s002.xlsx-TableK_Coex_clusters-genes
Genes (377): ABCE1 ABLIM1 ACIN1 ACLY ACTA2 ACTB ACTG1 ACTG2 ACTR2 ACTR3 ADRM1 AFF4 AFG3L2 AGO1 AGO2 AHCYL1 AHDC1 AIFM1 AKAP8 AKT1 AP2M1 AP3B1 APEX2 ARFGAP1 ARHGEF7 ARK2N ARPC1B ARPC2 ARPC4 ARPC5 ATP2A2 ATP5F1A ATP5MG ATP5PO ATRX BAG1 BAG2 BAG3 BAG5 BAX CALM1 CALM2 CALM3 CAMK1D CAPZA1 CAPZA2 CAPZB CASP8 CBLB CBX3 CCDC43 CCT3 CCT5 CDC37 CDC42 CDC42EP3 CDK2 CDK5 CETN3 CFAP20 CHD1L CKAP5 CLTC CMAS CNP COPG2 COQ8A CSE1L CSNK1A1 CSNK1D CUEDC1 CYFIP1 CYREN DAPK1 DBF4B DBN1 DDB1 DDIT4 DDX5 DFFA DHX16 DIDO1 DIS3 DNAJA1 DNAJB6 DNM1 DNM1L DVL1 DVL2 DVL3 DYNC1H1 DYRK2 E2F4 ECHS1 EEF1A1 EEF1A2 EEF1G EEF2 EFHD2 EIF4EBP1 EMD ENKUR EPRS1 FADD FAM184A FANCM FCHSD1 GAK GNA12 GNA13 GNAI2 GOLGA2 GSK3B GTF2I HACD3 HDAC6 HELLS HERC2 HIF1A HK1 HMMR HROB HSP90AA1 HSP90AB1 HSPA1A HSPA4 HSPA8 HSPA9 HSPB1 HSPD1 HSPH1 IQGAP1 ITCH ITGB3BP JHY KCTD18 KIF2A KLC2 KPNB1 LAMP2 LARP4 LARP7 LAS1L LATS1 LDHA LDHB LGALS8 LIMA1 LMNB1 LMNB2 LRP6 LRRC47 LRRK1 MAGED2 MAP1B MAP2K3 MAP2K4 MAP2K6 MAP2K7 MAPT MATK MBP MDN1 MFN2 MLLT3 MMS19 MOGS MPC2 MPRIP MRGBP MRPL19 MRPL28 MSH2 MSN MTA1 MTHFD2 MYL12B MYL6 MYL9 MYO1B MYO1C MYO1D MYO1F NCBP3 NCLN NDUFAF7 NEK1 NEURL4 NFATC2 NKRF NPM1 NSL1 NTPCR NUCLEOLIN NUP107 NUP133 NUP160 OPA1 PAK6 PCNA PDCL PFKP PHB1 PHF20L1 PIK3R1 PKM PLEC PLK1 POLD1 POLDIP3 POLE POU5F1 PPP1CA PPP1R12A PPP1R8 PPP2R1A PPP2R2A PRDX3 PRKACA PRKCZ PRKDC PRPF6 PSMC6 PSMD11 PSMD2 PSMD6 PSME3IP1 PTCD3 PYGB RAB10 RAB11A RAB11B RAB11FIP2 RAB1A RAB1B RAB29 RAB32 RAB5A RAB5B RAB7A RAB8A RAC1 RACK1 RAD51AP1 RAI14 RANBP1 RANBP2 RAPGEF4 RBBP7 RBIS RBM39 RGS2 RHBDD1 RHOA RIF1 RIPK1 RIPK2 RIT1 RO60 RPAP3 RPL10A RPL11 RPL12 RPL13 RPL14 RPL19 RPL21 RPL23 RPL23A RPL24 RPL3 RPL30 RPL34 RPL36A RPL9 RPLP0 RPS11 RPS13 RPS14 RPS15 RPS15A RPS16 RPS18 RPS19 RPS2 RPS20 RPS23 RPS27 RPS3 RPS3A RPS5 RPS6KB2 RPS7 RPS8 RPSA RUVBL2 SAMHD1 SCFD1 SEC16A SENP3 SF3B1 SF3B2 SF3B3 SFN SFXN1 SH3GL1 SLC25A1 SLC25A11 SLC25A22 SLC25A4 SLC25A5 SLC25A6 SNAPIN SNCA SPATS2 SPTLC1 SQSTM1 SRPK1 SSR4 STIP1 STK24 STK25 STK3 STK40 STN1 STUB1 SUPT4H1 TAOK3 TBC1D22B TCEA2 TCF25 TK1 TMOD3 TMPO TNPO1 TOR1AIP1 TP53 TPM1 TPM2 TPM3 TPR TRADD TRAF2 TRAP1 TTC27 TTLL1 TUBA1A TUBA1C TUBB TUBB2A TUBB3 TUBB4A TUBB4B TUBB6 TUBG1 TUFM TXNDC12 UBXN10 UFD1 UQCRB USP39 VDAC1 VGLL4 VIM VN1R1 VPS4A WSB1 YWHAB YWHAE YWHAG YWHAH YWHAQ YWHAZ ZAP70 ZFAND5 ZMYM5 ZRANB2

Column: pcbi.1010847.s002.xlsx-TableM_CAU-NAC-PUT-CR-Region_specific_LRRK2_interactomes_by_DEA_-_threshold_9
Genes (17): ARK2N ATP2A2 DBN1 FAM184A MLLT3 MPRIP NEK1 NFATC2 NUP133 OPA1 PLK1 PPP1CA PPP2R2A PTCD3 RBBP7 SF3B2 TRAF2

Column: pcbi.1010847.s002.xlsx-TableM_CAU-NAC-PUT-CR-Unnamed_3
Genes (27): ABLIM1 ARPC2 CALM1 CALM3 CDK5 CFAP20 DAPK1 DBN1 FANCM GAK MDN1 MPRIP NUP133 OPA1 PHF20L1 PLK1 PPP1R8 RAB11FIP2 RAPGEF4 RBBP7 RPL21 RPL24 RPS27 SCFD1 SF3B2 STK25 YWHAZ

Column: pcbi.1010847.s002.xlsx-TableM_CAU-NAC-PUT-CR-Unnamed_6
Genes (15): ATP2A2 CNP DBN1 KCTD18 LAMP2 MBP MLLT3 MPRIP NFATC2 PPP1CA PPP1R8 PPP2R2A RBBP7 SF3B2 TUFM

Column: pcbi.1010847.s002.xlsx-TableM_CAU-NAC-PUT-CR-Unnamed_9
Genes (122): ABLIM1 ACIN1 ADRM1 AFF4 AGO1 AGO2 AHDC1 AKAP8 AKT1 ARFGAP1 ARHGEF7 ARK2N ATRX BAG5 CBLB CDC37 CHD1L CKAP5 COPG2 COQ8A CSE1L CSNK1D DDX5 DHX16 DIDO1 DIS3 DNM1 DNM1L DVL2 DVL3 DYNC1H1 E2F4 EEF1A2 EMD EPRS1 FANCM GAK GOLGA2 GSK3B GTF2I HDAC6 HELLS HERC2 HK1 HROB HSPA8 KLC2 LAS1L LATS1 LGALS8 LIMA1 LMNB1 LMNB2 LRRC47 MAP1B MAP2K3 MAP2K7 MAPT MDN1 MMS19 MOGS MPRIP MRGBP MSH2 MTA1 MYO1C NCBP3 NCLN NEURL4 NUP107 NUP133 NUP160 PCNA PHF20L1 PLEC PLK1 POLD1 POLDIP3 POLE POU5F1 PRKACA PRKCZ PRKDC PRPF6 PSMD2 PTCD3 PYGB RAD51AP1 RANBP1 RANBP2 RBM39 RIF1 RIPK1 RPAP3 RPS6KB2 SEC16A SENP3 SF3B1 SF3B2 SF3B3 SFXN1 SLC25A22 SLC25A4 SPATS2 SQSTM1 SRPK1 STK25 TAOK3 TBC1D22B TCEA2 TCF25 TMPO TPM1 TPM2 TPR TRAF2 TRAP1 TUBB4A TUBG1 VN1R1 VPS4A ZRANB2

Column: pcbi.1010847.s002.xlsx-TableM_CAU-NAC-PUT-CR-Region_specific_LRRK2_interactomes_by_co-expression_treshold_0_7
Genes (131): ABCE1 ACLY ACTR2 ACTR3 AFF4 AFG3L2 AGO2 AIFM1 AKAP8 AP2M1 ARHGEF7 ARPC2 ARPC5 ATP2A2 ATP5F1A ATRX BAG5 CALM1 CALM2 CAMK1D CAPZA2 CBX3 CCDC43 CDC42 CDC42EP3 CFAP20 CKAP5 CLTC CMAS COPG2 CSE1L CSNK1A1 DAPK1 DDX5 DIDO1 DIS3 DNM1L DYNC1H1 EPRS1 FANCM GOLGA2 GSK3B GTF2I HACD3 HELLS HERC2 HSPA9 ITCH KIF2A KPNB1 LARP4 LATS1 LDHA LGALS8 LIMA1 LRRK2 MAP1B MAP2K4 MAPT MDN1 MFN2 MLLT3 MMS19 MPC2 MPRIP MSH2 MYL12B NDUFAF7 NKRF NPM1 NTPCR NUCLEOLIN NUP107 NUP133 OPA1 PHF20L1 PIK3R1 PPP1R12A PPP1R8 PPP2R2A PRDX3 PRKDC PSMC6 PSMD11 PSMD2 PSMD6 PSME3IP1 PTCD3 RAB10 RAB11A RAB11FIP2 RAB1A RAB5A RAB5B RAB7A RAD51AP1 RANBP2 RBBP7 RBM39 RIF1 RPAP3 SCFD1 SEC16A SF3B1 SF3B3 SFXN1 SLC25A4 SNCA SPATS2 SPTLC1 SRPK1 STK24 STN1 TAOK3 TBC1D22B TMOD3 TNPO1 TPM1 TPM3 TPR TRAP1 TTC27 VDAC1 VN1R1 YWHAB YWHAG YWHAH YWHAQ YWHAZ ZFAND5 ZRANB2

Column: pcbi.1010847.s002.xlsx-TableM_CAU-NAC-PUT-CR-Unnamed_15
Genes (151): ABCE1 ABLIM1 ACTR2 ACTR3 AFF4 AFG3L2 AGO1 AGO2 AIFM1 AKAP8 AKT1 AP3B1 ARHGEF7 ARK2N ARPC5 ATP2A2 ATP5F1A ATRX BAG5 CALM1 CALM2 CAPZA2 CAPZB CBLB CBX3 CCDC43 CDC42 CFAP20 CKAP5 CLTC CMAS COPG2 COQ8A CSE1L CSNK1A1 DDB1 DDX5 DFFA DIDO1 DIS3 DNM1L DVL3 DYNC1H1 DYRK2 EEF1A1 EPRS1 FAM184A FANCM GOLGA2 GSK3B GTF2I HACD3 HERC2 HSPA9 ITCH KCTD18 KIF2A KPNB1 LARP7 LATS1 LDHB LGALS8 LIMA1 LRP6 LRRC47 LRRK2 MAGED2 MAP1B MAP2K4 MAPT MDN1 MFN2 MLLT3 MMS19 MPC2 MPRIP MRPL19 MSH2 NDUFAF7 NEK1 NPM1 NSL1 NTPCR NUCLEOLIN NUP107 NUP133 NUP160 OPA1 PDCL PHF20L1 PIK3R1 PPP1R12A PPP1R8 PPP2R2A PRDX3 PRKDC PSMC6 PSMD11 PSMD2 PSMD6 PSME3IP1 PTCD3 RAB10 RAB11A RAB11FIP2 RAB1A RAB1B RAB5A RAB5B RAB7A RAC1 RAD51AP1 RANBP2 RBBP7 RBM39 RHBDD1 RIF1 RO60 RPAP3 SCFD1 SEC16A SENP3 SF3B1 SF3B2 SF3B3 SFXN1 SPATS2 SPTLC1 SRPK1 STK24 STN1 SUPT4H1 TAOK3 TMPO TNPO1 TOR1AIP1 TPM1 TPM3 TPR TRAP1 TXNDC12 USP39 VDAC1 VN1R1 YWHAB YWHAE YWHAG YWHAQ YWHAZ ZFAND5 ZRANB2

Column: pcbi.1010847.s002.xlsx-TableM_CAU-NAC-PUT-CR-Unnamed_18
Genes (187): ABCE1 ABLIM1 ACTG1 ACTR2 ACTR3 AFF4 AFG3L2 AGO1 AGO2 AHDC1 AIFM1 AKAP8 AKT1 AP2M1 ARHGEF7 ARK2N ARPC2 ARPC4 ARPC5 ATP2A2 ATP5F1A ATP5MG ATRX BAG5 CALM1 CALM2 CALM3 CAMK1D CAPZA1 CAPZA2 CAPZB CASP8 CBLB CBX3 CCDC43 CDC42 CDC42EP3 CDK5 CFAP20 CKAP5 CLTC CMAS COPG2 COQ8A CSE1L CSNK1A1 CSNK1D DAPK1 DBN1 DDB1 DDX5 DIDO1 DIS3 DNM1 DNM1L DVL2 DVL3 DYNC1H1 DYRK2 EEF1A1 EEF1G EEF2 EPRS1 FAM184A FANCM GAK GOLGA2 GSK3B GTF2I HACD3 HELLS HERC2 HK1 ITCH JHY KLC2 KPNB1 LARP4 LAS1L LATS1 LDHA LGALS8 LIMA1 LRRC47 LRRK2 MAGED2 MAP1B MAP2K4 MAPT MDN1 MFN2 MLLT3 MMS19 MOGS MPC2 MPRIP MSH2 MYL12B NDUFAF7 NEK1 NEURL4 NFATC2 NKRF NPM1 NSL1 NTPCR NUCLEOLIN NUP107 NUP133 OPA1 PAK6 PHF20L1 PIK3R1 PKM PPP1R12A PPP1R8 PPP2R1A PPP2R2A PRDX3 PRKACA PRKCZ PRKDC PSMC6 PSMD11 PSMD2 PSMD6 PSME3IP1 PTCD3 RAB10 RAB11A RAB11FIP2 RAB1A RAB1B RAB5A RAB5B RAB7A RAD51AP1 RANBP1 RANBP2 RBBP7 RBIS RBM39 RIF1 RPAP3 SCFD1 SEC16A SENP3 SF3B1 SF3B2 SF3B3 SFXN1 SLC25A22 SLC25A4 SNCA SPATS2 SPTLC1 SRPK1 STK24 STK25 STN1 SUPT4H1 TAOK3 TBC1D22B TCEA2 TCF25 TMOD3 TNPO1 TPM1 TPM3 TPR TRAP1 TTLL1 TUBB TUBB2A TUBG1 TXNDC12 USP39 VDAC1 VN1R1 VPS4A YWHAB YWHAE YWHAG YWHAH YWHAZ ZFAND5 ZRANB2

Column: pcbi.1010847.s002.xlsx-TableM_CAU-NAC-PUT-CR-Unnamed_21
Genes (64): ABCE1 ACTR2 AFF4 AHCYL1 AP3B1 ARK2N CAPZA1 CBX3 CSE1L DIS3 DNM1L DYRK2 EPRS1 FAM184A FANCM GNA13 HIF1A HSPA9 ITCH ITGB3BP KIF2A KPNB1 LAMP2 LARP4 LARP7 LATS1 LDHB LRP6 LRRK2 MRPL19 MSH2 NEK1 NUP107 NUP133 NUP160 OPA1 PHF20L1 PIK3R1 PPP1R8 PPP2R2A PRDX3 PSMC6 PSMD6 PSME3IP1 PTCD3 RAB10 RAB11A RAB11FIP2 RAB5A RBBP7 RBIS RBM39 RHBDD1 RHOA RIF1 RIT1 RO60 SCFD1 SFXN1 SPTLC1 TNPO1 TOR1AIP1 TXNDC12 ZRANB2

Column: pcbi.1010847.s002.xlsx-TableM_CAU-NAC-PUT-CR-Region_specific_LRRK2_interactomes_MERGE_of_DEA_and_co-expression
Genes (139): ABCE1 ACLY ACTR2 ACTR3 AFF4 AFG3L2 AGO2 AIFM1 AKAP8 AP2M1 ARHGEF7 ARK2N ARPC2 ARPC5 ATP2A2 ATP5F1A ATRX BAG5 CALM1 CALM2 CAMK1D CAPZA2 CBX3 CCDC43 CDC42 CDC42EP3 CFAP20 CKAP5 CLTC CMAS COPG2 CSE1L CSNK1A1 DAPK1 DBN1 DDX5 DIDO1 DIS3 DNM1L DYNC1H1 EPRS1 FAM184A FANCM GOLGA2 GSK3B GTF2I HACD3 HELLS HERC2 HSPA9 ITCH KIF2A KPNB1 LARP4 LATS1 LDHA LGALS8 LIMA1 MAP1B MAP2K4 MAPT MDN1 MFN2 MLLT3 MMS19 MPC2 MPRIP MSH2 MYL12B NDUFAF7 NEK1 NFATC2 NKRF NPM1 NTPCR NUCLEOLIN NUP107 NUP133 OPA1 PHF20L1 PIK3R1 PLK1 PPP1CA PPP1R12A PPP1R8 PPP2R2A PRDX3 PRKDC PSMC6 PSMD11 PSMD2 PSMD6 PSME3IP1 PTCD3 RAB10 RAB11A RAB11FIP2 RAB1A RAB5A RAB5B RAB7A RAD51AP1 RANBP2 RBBP7 RBM39 RIF1 RPAP3 SCFD1 SEC16A SF3B1 SF3B2 SF3B3 SFXN1 SLC25A4 SNCA SPATS2 SPTLC1 SRPK1 STK24 STN1 TAOK3 TBC1D22B TMOD3 TNPO1 TPM1 TPM3 TPR TRAF2 TRAP1 TTC27 VDAC1 VN1R1 YWHAB YWHAG YWHAH YWHAQ YWHAZ ZFAND5 ZRANB2

Column: pcbi.1010847.s002.xlsx-TableM_CAU-NAC-PUT-CR-Unnamed_26
Genes (162): ABCE1 ABLIM1 ACTR2 ACTR3 AFF4 AFG3L2 AGO1 AGO2 AIFM1 AKAP8 AKT1 AP3B1 ARHGEF7 ARK2N ARPC2 ARPC5 ATP2A2 ATP5F1A ATRX BAG5 CALM1 CALM2 CALM3 CAPZA2 CAPZB CBLB CBX3 CCDC43 CDC42 CDK5 CFAP20 CKAP5 CLTC CMAS COPG2 COQ8A CSE1L CSNK1A1 DAPK1 DBN1 DDB1 DDX5 DFFA DIDO1 DIS3 DNM1L DVL3 DYNC1H1 DYRK2 EEF1A1 EPRS1 FAM184A FANCM GAK GOLGA2 GSK3B GTF2I HACD3 HERC2 HSPA9 ITCH KCTD18 KIF2A KPNB1 LARP7 LATS1 LDHB LGALS8 LIMA1 LRP6 LRRC47 MAGED2 MAP1B MAP2K4 MAPT MDN1 MFN2 MLLT3 MMS19 MPC2 MPRIP MRPL19 MSH2 NDUFAF7 NEK1 NPM1 NSL1 NTPCR NUCLEOLIN NUP107 NUP133 NUP160 OPA1 PDCL PHF20L1 PIK3R1 PLK1 PPP1R12A PPP1R8 PPP2R2A PRDX3 PRKDC PSMC6 PSMD11 PSMD2 PSMD6 PSME3IP1 PTCD3 RAB10 RAB11A RAB11FIP2 RAB1A RAB1B RAB5A RAB5B RAB7A RAC1 RAD51AP1 RANBP2 RAPGEF4 RBBP7 RBM39 RHBDD1 RIF1 RO60 RPAP3 RPL21 RPL24 RPS27 SCFD1 SEC16A SENP3 SF3B1 SF3B2 SF3B3 SFXN1 SPATS2 SPTLC1 SRPK1 STK24 STK25 STN1 SUPT4H1 TAOK3 TMPO TNPO1 TOR1AIP1 TPM1 TPM3 TPR TRAP1 TXNDC12 USP39 VDAC1 VN1R1 YWHAB YWHAE YWHAG YWHAQ YWHAZ ZFAND5 ZRANB2

Column: pcbi.1010847.s002.xlsx-TableM_CAU-NAC-PUT-CR-Unnamed_28
Genes (192): ABCE1 ABLIM1 ACTG1 ACTR2 ACTR3 AFF4 AFG3L2 AGO1 AGO2 AHDC1 AIFM1 AKAP8 AKT1 AP2M1 ARHGEF7 ARK2N ARPC2 ARPC4 ARPC5 ATP2A2 ATP5F1A ATP5MG ATRX BAG5 CALM1 CALM2 CALM3 CAMK1D CAPZA1 CAPZA2 CAPZB CASP8 CBLB CBX3 CCDC43 CDC42 CDC42EP3 CDK5 CFAP20 CKAP5 CLTC CMAS CNP COPG2 COQ8A CSE1L CSNK1A1 CSNK1D DAPK1 DBN1 DDB1 DDX5 DIDO1 DIS3 DNM1 DNM1L DVL2 DVL3 DYNC1H1 DYRK2 EEF1A1 EEF1G EEF2 EPRS1 FAM184A FANCM GAK GOLGA2 GSK3B GTF2I HACD3 HELLS HERC2 HK1 ITCH JHY KCTD18 KLC2 KPNB1 LAMP2 LARP4 LAS1L LATS1 LDHA LGALS8 LIMA1 LRRC47 MAGED2 MAP1B MAP2K4 MAPT MBP MDN1 MFN2 MLLT3 MMS19 MOGS MPC2 MPRIP MSH2 MYL12B NDUFAF7 NEK1 NEURL4 NFATC2 NKRF NPM1 NSL1 NTPCR NUCLEOLIN NUP107 NUP133 OPA1 PAK6 PHF20L1 PIK3R1 PKM PPP1CA PPP1R12A PPP1R8 PPP2R1A PPP2R2A PRDX3 PRKACA PRKCZ PRKDC PSMC6 PSMD11 PSMD2 PSMD6 PSME3IP1 PTCD3 RAB10 RAB11A RAB11FIP2 RAB1A RAB1B RAB5A RAB5B RAB7A RAD51AP1 RANBP1 RANBP2 RBBP7 RBIS RBM39 RIF1 RPAP3 SCFD1 SEC16A SENP3 SF3B1 SF3B2 SF3B3 SFXN1 SLC25A22 SLC25A4 SNCA SPATS2 SPTLC1 SRPK1 STK24 STK25 STN1 SUPT4H1 TAOK3 TBC1D22B TCEA2 TCF25 TMOD3 TNPO1 TPM1 TPM3 TPR TRAP1 TTLL1 TUBB TUBB2A TUBG1 TUFM TXNDC12 USP39 VDAC1 VN1R1 VPS4A YWHAB YWHAE YWHAG YWHAH YWHAZ ZFAND5 ZRANB2

Column: pcbi.1010847.s002.xlsx-TableM_CAU-NAC-PUT-CR-Unnamed_30
Genes (167): ABCE1 ABLIM1 ACIN1 ACTR2 ADRM1 AFF4 AGO1 AGO2 AHCYL1 AHDC1 AKAP8 AKT1 AP3B1 ARFGAP1 ARHGEF7 ARK2N ATRX BAG5 CAPZA1 CBLB CBX3 CDC37 CHD1L CKAP5 COPG2 COQ8A CSE1L CSNK1D DDX5 DHX16 DIDO1 DIS3 DNM1 DNM1L DVL2 DVL3 DYNC1H1 DYRK2 E2F4 EEF1A2 EMD EPRS1 FAM184A FANCM GAK GNA13 GOLGA2 GSK3B GTF2I HDAC6 HELLS HERC2 HIF1A HK1 HROB HSPA8 HSPA9 ITCH ITGB3BP KIF2A KLC2 KPNB1 LAMP2 LARP4 LARP7 LAS1L LATS1 LDHB LGALS8 LIMA1 LMNB1 LMNB2 LRP6 LRRC47 MAP1B MAP2K3 MAP2K7 MAPT MDN1 MMS19 MOGS MPRIP MRGBP MRPL19 MSH2 MTA1 MYO1C NCBP3 NCLN NEK1 NEURL4 NUP107 NUP133 NUP160 OPA1 PCNA PHF20L1 PIK3R1 PLEC PLK1 POLD1 POLDIP3 POLE POU5F1 PPP1R8 PPP2R2A PRDX3 PRKACA PRKCZ PRKDC PRPF6 PSMC6 PSMD2 PSMD6 PSME3IP1 PTCD3 PYGB RAB10 RAB11A RAB11FIP2 RAB5A RAD51AP1 RANBP1 RANBP2 RBBP7 RBIS RBM39 RHBDD1 RHOA RIF1 RIPK1 RIT1 RO60 RPAP3 RPS6KB2 SCFD1 SEC16A SENP3 SF3B1 SF3B2 SF3B3 SFXN1 SLC25A22 SLC25A4 SPATS2 SPTLC1 SQSTM1 SRPK1 STK25 TAOK3 TBC1D22B TCEA2 TCF25 TMPO TNPO1 TOR1AIP1 TPM1 TPM2 TPR TRAF2 TRAP1 TUBB4A TUBG1 TXNDC12 VN1R1 VPS4A ZRANB2
